Paper: PMC6407255
Source: Rummagene, which extracts columns of genes from supplementary tables. Genes are given as human symbols even where the study used another organism, and not in the table's order.

Column: 12931_2019_Article_1015.nxml--Protein
Caption: of various cellular populations and specific cytokines produced by these various populations was investigated [**1**]  Levels of inflammatory cytokines and chemokines in the BAL fluid of mice from treatment groupsTNF-αIL-6IL-4IL-5IL-13CCL2CCL3CCL11CCL12CCL22CXCL1CXCL2
Genes (10): CCL11, CCL2, CCL22, CCL3, CXCL1, CXCL2, IL13, IL4, IL5, IL6
